Gene lists read by software from the paper's tables and supplementary files (Rummagene). Names were converted to human gene symbols, whatever the organism studied; row order is not kept.

Genes (8): GAPDH, SOX2, POU5F1, CTNNB1, FOXM1, SMAD2, ALDH1A1, NANOG
Column: med-2023-0764.nxml--Genes
Caption: the ABI SDS software (version 2.4, ABI, USA). The PCR primers are given in **Table A1**  Primers used for real time PCR and shRNA sequencesGAPDHSOX2FOXM1ALDH1A1SMAD2EpCAMOCT4NANOGCTNNB1KMT2A shRNA

Paper: PMC10655684
